Gene lists read by software from the paper's tables and supplementary files (Rummagene). Names were converted to human gene symbols, whatever the organism studied; row order is not kept.

Genes (60): TIMP1 GAP43 PIP4K2A PRC1 TUBB4A MAG EGFR CARNS1 IGFBP2 HSPA2 SLC31A2 PBK NUSAP1 BIRC5 MBP SPOCK3 PTGDS TMEM125 TOP2A CST3 ATP1B2 CNDP1 CENPF ENPP2 FABP7 CKS2 UBE2T CNP MOG ERMN MT2A PLP1 HSPB1 CAPN3 APOD HES1 RNASE1 TF LDHA SMC4 H2AZ1 PTTG1 HMGB3 LGALS1 APLP1 SEC61G EVI2A PPP1R14A TMEM144 SMS EDIL3 HMGB2 KLK6 GNAS MOBP MYRF NES UGT8 PIMREG MAL
Column: Table_1.DOCX-0-PC__1
Caption: was also used to verify the reliability of cell grouping of the UMAP method (**Supplementary Figure 7**)  Click here for additional data file

Genes (60): PBK F3 IGFBP5 UBE2C PIMREG PLK1 VEGFA MT1X ASPM SGO2 C1R NDC80 S100A11 CCNB1 TPX2 MKI67 AURKB EMP1 NUSAP1 CD44 IGFBP7 LGALS3 SOD2 SERPINA3 EPAS1 SLC4A4 GJA1 AQP4 IFITM3 NAMPT PTTG1 CCNB2 KIF2C GFAP COL6A1 UBE2T NUF2 PRC1 AEBP1 HJURP BIRC5 CLU ECT2 S100A10 TACC3 C1S TOP2A CKAP2L EFEMP1 CENPE RDH10 ATP1B2 HMGB2 S100A6 SERPING1 CENPF CHI3L1 CDCA3 MAD2L1 CDCA8
Column: Table_1.DOCX-0-PC__2
Caption: was also used to verify the reliability of cell grouping of the UMAP method (**Supplementary Figure 7**)  Click here for additional data file

Genes (467): ALDOC CD40 DLC1 MBP PDGFRA HS3ST3B1 CLDN11 SPINT2 GRIA2 ISG20 IGFBP5 SLC2A3 COL20A1 CYBRD1 DLX2 JAG1 FTH1 CCND2 PDLIM5 TGFBI PCSK5 CPNE5 SLC1A2 SOX11 THY1 FABP7 SIGLEC8 TUBB3 MAG ASCL1 DNAJB1 MAFB CASTOR1 TSPO CNR1 MCAM ZEB2 OPALIN GJB1 TM4SF1 BHLHE41 GRIA1 CD86 NPM1 ANGPTL2 MTSS1 HLA-A EIF3E TMSB10 GAP43 EMB CNP FERMT1 NHSL1 TREM1 GSN EFEMP1 CPE SNX22 DLL1 PPP1R14A IGFBP7 EPAS1 PEA15 ZFAND5 PON2 LIX1 GPR37L1 DOK5 MARCKSL1 CD74 MYT1 JUN SNX1 SEC14L5 HLA-DQA1 CD3D TSHZ2 HLA-DRB5 APOD DLX6 MXD1 THBD LRRC8A PLAC8 LRMDA ARHGEF26 NRP1 TOB2 POLR2F MS4A6A SEMA6A MAP2 SGK1 FPR3 SPON1 GABRB1 PROM1 LDHB ATP1B2 DCX CD4 ZDHHC9 KCNIP3 MYO10 DTNA PAX6 TMT1A PGRMC1 HSPB8 TOX CYBB HLA-E SFMBT2 MT1X JUNB CDK18 RTKN GRIA4 NPPA SHD LGI3 OLIG2 FOS CRTAC1 P2RY12 CDO1 TCF4 TSPAN18 S100B TUBB4A GADD45B OLIG1 LAMA2 ARSJ SCD NAV3 TSC22D4 PLEKHB1 MS4A7 RRBP1 TCF12 VIM LMF1 KLK6 CD3E HIPK2 FGR CAMK2G SERPINE2 KLRC2 ANXA1 CHST9 TAL1 TPCN1 TMEM255A ERMN SIRT2 SLC6A11 RPS2 ALDH1A1 GRIK2 CCDC141 CD83 PLBD1 RGMA METRNL SPOCK1 CD3G EPN2 RHOB MAML2 DLX5 CSPG4 LRRTM3 GPR17 SCG3 ATP13A4 CTNNB1 FAU SERPINA3 NME1 PID1 POSTN CXCR3 BCL2A1 HNMT CLMN TRIL GPR37 ATCAY DSE AGT CTNNA3 SOX4 NFIB CA12 NTNG1 SHISA4 LRIG1 DOK3 DHCR7 F3 RAB2A KIF21A P2RY1 SRPX ACSL6 EGFR ACTG1 CSF1R HLA-DRA SAMHD1 EDNRB HIP1 UQCRB CHRDL1 HPCAL1 SOX8 MEST FXYD7 GRIK3 TMEM123 CADM1 MT2A NTRK2 PSAP LPL MAP1A GFAP TM7SF2 MKI67 ID1 PRRX1 BHLHE40 FXYD5 MAP6D1 NES AQP4 RPS23 PPP1R1C PHACTR3 CDH13 DCN SLC1A3 APOE RPL31 HEY1 KCNIP2 CHST8 ITGA4 LHFPL6 SULF1 FOSB LHFPL3 SERINC5 SPARCL1 EIF3L MLC1 VOPP1 ADAMTSL1 DLL3 LIMA1 NFIA KCNH8 KYNU ITGA6 PCDH8 ADRB2 LUZP2 DLX1 MEGF11 SLC7A11 NOTCH1 LYPD1 SYT6 TLE4 ASPA GPR183 BTG2 RGMB SPRY1 CD93 ANLN RASSF3 SHC4 CYTH1 PHLDA1 SALL1 GRIA3 EEF2 TNS1 TBC1D10A IQGAP1 RASGEF1C SEMA3E CRYAB RGR TMSB4X ZCCHC24 CRIM1 NMU ARL4A CREM RPSA2 CD81 RIN2 ITGB4 EXPH5 RYR3 ZFHX3 EGLN3 RGS12 PREX1 CCL2 PDE9A JUND CIB1 VIPR2 ATF3 BBOX1 CXCR4 SCAMP3 FXYD6 GLUL TNK2 BIN1 PTPRC GPR65 ITGA7 RCSD1 GAS2L3 RND3 PER1 NXPH1 RASSF4 COX7C P2RX7 NACA TIMP3 ADCYAP1R1 SEMA5A NDRG2 DNASE2 ST6GAL2 TSPAN12 ZNF703 ITGB8 RPL13A CRB1 HIF1A CD24 MMD2 SOX9 SYNGR2 IFITM10 LRRN1 CD163 SLC4A4 DGKG GLI3 LPAR1 ANKRD18A DPYSL5 PLD1 CD44 NFIL3 MOBP FA2H IFITM2 HMGB2 PFKFB3 AMOTL2 CXADR APOLD1 IL33 NFKBIA PHLDB1 ABCA1 NAP1L1 AIF1 CD68 SOX2 ASIC1 NFASC ENO2 COL5A2 TUBB PIM1 L1CAM CD14 GRAMD2B LTBP1 NEUROD1 CREB5 CLU RAB33A MAL COBL SCG2 PDE4B C5AR1 ZFP36 COL6A1 OMG SLC16A1 TMEFF2 GFRA1 GRM3 PCDH15 TAGLN3 MICAL1 ID4 LIMS1 PTPN7 PLTP DHCR24 ZFP36L2 PDGFD WSCD1 KCNK1 DKK3 KLF2 SWAP70 MTHFD2 PAQR6 LGR5 A2M LYZ PECAM1 SH3BGRL CHD7 DPYD KIT EEF1B2 CPVL LNX1 HPSE2 ADORA3 ZFP36L1 RFX4 EBP GLIS3 FOLR1 IER2 LAPTM5 BMPR1B GNG4 EZR PLP1 HEPACAM UGT8 AFAP1L2 CST3 IL1RN SPOCK3 NEU4 HMOX1 CDC42EP4 HLA-DMB ADAMTS4 OLFML2B OPCML SORL1 TMEM97 CXXC4 NR4A2
Column: Table_1.DOCX-1-Gene_Symbol
Caption: was also used to verify the reliability of cell grouping of the UMAP method (**Supplementary Figure 7**)  Click here for additional data file

Genes (85): TXK SH3BGRL FAU RPL31 METRNL GPR183 TUBB3 EMB VIM HMGB2 NPM1 ACTG1 EIF3E EBP LIMA1 BHLHE40 IER2 BCL11B PTPRC ACAT2 NACA CD81 HLA-A TMEM123 CYTH1 THEMIS TESC SIRT2 LAPTM5 PHLDA1 HLA-DRB5 ITGB1 NFKBIA EEF1B2 ANXA1 TUBB FDPS FTH1 CD44 ISG20 CREM CCL4 HLA-DMB TMSB4X ZFP36L2 SPINT2 KLF2 LIMS1 JUN ARG2 ANLN HLA-DQA1 TSPO MT1X PDE4B TMEM97 PLAC8 ITGA4 RACK1 FXYD5 RPL13A HLA-DRA MAL POLR2F SLC2A3 PCED1B MT2A MKI67 ZFP36 PTPN7 CD4 TSC22D4 SORL1 CXCR4 CD3D ZFP36L1 AIF1 HLA-E NME1 SFMBT2 JUNB BTG2 IFITM2 CD74 IQGAP1
Column: Table_1.DOCX-2-Gene_Symbol
Caption: was also used to verify the reliability of cell grouping of the UMAP method (**Supplementary Figure 7**)  Click here for additional data file

Paper: PMC7580180
